Paper: PMC8280817 (part 2 of 2)
Gene lists read by software from the paper's tables and supplementary files (Rummagene). Names were converted to human gene symbols, whatever the organism studied; row order is not kept.

Column: EMBJ-40-e106355-s010.xlsx-All_comparisons-Gene_names; EMBJ-40-e106355-s010.xlsx-All_comparisons-Gene_names_1
Caption: Dataset EV1  Click here for additional data file
Genes (2148): AAGAB AAK1 AAMP AARS1 AARSD1 AASDHPPT ABCE1 ABCF1 ABCF3 ABHD14B ABI1 ABI2 ABLIM1 ABLIM3 ACAA2 ACACA ACADM ACADVL ACAT1 ACIN1 ACLY ACO1 ACO2 ACOT1 ACOT7 ACOX1 ACP1 ACSL3 ACTA1 ACTBL2 ACTG1 ACTL6A ACTN1 ACTN4 ACTR1A ACTR2 ACTR3 ADD1 ADPRHL1 ADRM1 ADSL AEBP2 AFAP1L1 AFG3L2 AGFG1 AGPS AHCY AHCYL1 AHNAK AHNAK2 AHSA1 AIFM1 AIMP1 AIMP2 AJUBA AK1 AK2 AK6 AKAP12 AKAP8 AKAP8L AKR1A1 AKR7L ALCAM ALDH18A1 ALDH1B1 ALDH2 ALDH7A1 ALDH9A1 ALDOC ALPP ALYREF AMIGO2 AMPD2 ANKRD17 ANKRD52 ANLN ANO3 ANP32A ANP32B ANP32E ANXA1 ANXA11 ANXA2 ANXA3 ANXA5 ANXA6 ANXA7 AP1G1 AP1M1 AP1S1 AP2A1 AP2B1 AP2M1 AP2S1 AP3B1 APEH APEX1 API5 APMAP APOBEC3F APOD APOL4 APRT ARAF ARCN1 ARF1 ARF4 ARFGAP1 ARFGAP2 ARFGAP3 ARFGEF2 ARG1 ARHGAP1 ARHGAP29 ARHGDIA ARHGEF17 ARHGEF2 ARL3 ARL6IP4 ARMC6 ARMCX2 ARPC1B ARPC2 ARPC3 ARPC4 ARPC5 ARPC5L ARPP19 ASNS ASPH ASPSCR1 ATAD3A ATG3 ATG4B ATG5 ATIC ATL3 ATOSA ATP10B ATP1A1 ATP1B1 ATP1B3 ATP2A2 ATP2B3 ATP5F1A ATP5F1B ATP5F1C ATP5F1D ATP5ME ATP5MF ATP5MK ATP5PB ATP5PD ATP5PO ATP6AP1 ATP6V0A1 ATP6V0A2 ATP6V0D1 ATP6V1A ATP6V1B2 ATP6V1C1 ATP6V1D ATP6V1E1 ATP6V1F ATP6V1G1 ATP6V1H ATXN2 ATXN2L ATXN3 AUP1 AZGP1 BAG2 BAG3 BAG6 BAIAP2 BAIAP2L1 BANF1 BCAM BCAP31 BCAS2 BCAT1 BCCIP BCLAF1 BICD2 BIN1 BKGD BLM BLMH BLOC1S2 BLVRA BLVRB BOLA2 BOP1 BRAP BRAT1 BSG BTBD10 BTBD9 BTF3 BTF3L4 BUB3 BYSL BZW1 C12orf43 C15orf40 C1QBP C1orf50 C9orf78 CAB39 CACYBP CAD CALB2 CALCOCO2 CALD1 CALM1 CALML3 CALML5 CALR CALU CAMK2D CAMK2G CAND1 CANX CAP1 CAPN1 CAPN2 CAPNS1 CAPRIN1 CAPZA1 CAPZA2 CAPZB CARM1 CARS1 CASP14 CAST CAT CAV1 CAVIN1 CAVIN2 CBFB CBX3 CBX5 CCAR1 CCAR2 CCDC102A CCDC124 CCDC22 CCDC42 CCDC47 CCDC50 CCDC6 CCDC93 CCN1 CCNB1 CCT2 CCT3 CCT4 CCT5 CCT6A CCT7 CCT8 CCZ1 CD101 CD2AP CD2BP2 CD44 CD59 CDC123 CDC20 CDC27 CDC37 CDC42 CDC42EP1 CDC42EP4 CDC45 CDC5L CDK1 CDK5 CDK5RAP3 CDSN CDV3 CELF1 CENPF CEP131 CEP170 CEP43 CEP55 CEP78 CETN2 CFAP410 CFL1 CFL2 CHCHD2 CHCHD3 CHD1L CHD4 CHLSN CHMP1A CHMP2B CHMP4A CHMP4B CHMP5 CHORDC1 CHP1 CHTOP CIAO2B CIP2A CIRBP CIT CKAP4 CKAP5 CKB CLASP2 CLEC11A CLIC1 CLIC4 CLINT1 CLNS1A CLPB CLPX CLSPN CLTA CLTB CLTC CLU CLUH CMAS CMC1 CMPK1 CNDP2 CNN1 CNN2 CNN3 CNOT1 CNOT12 CNOT2 CNOT3 CNP CNPY3 COG3 COIL COL1A1 COL4A2 COLGALT1 COMMD10 COMMD4 COPA COPB1 COPB2 COPE COPG1 COPG2 COPS2 COPS3 COPS4 COPS5 COPS6 COPS7A COPS8 COPZ1 CORO1B CORO1C CORO2A CORO2B CORO7 COX4I1 COX5A COX7A2 COX7A2L COXFA4 CPA4 CPNE2 CPNE3 CPNE8 CPOX CPSF1 CPSF3 CPSF6 CPSF7 CRABP2 CRACDL CRAMP1 CREBBP CRKL CRMP1 CROCC CRTAP CRYAB CRYZ CS CSDE1 CSE1L CSNK2A1 CSNK2A2 CSNK2B CSRP1 CSTA CSTB CSTF1 CSTF2 CSTF3 CT45A3 CTBP2 CTNNA1 CTNNB1 CTNNBL1 CTNND1 CTPS1 CTR9 CTSB CTSD CTSV CTTN CTTNBP2NL CTU2 CUL3 CUL4A CUTA CUX1 CWC15 CWC27 CWF19L1 CYB5R3 CYFIP1 CYRIB DAB2 DAD1 DAP3 DAPK3 DARS1 DARS2 DAZAP1 DBN1 DBNL DCAF1 DCD DCTN1 DCTN2 DCTN4 DCTN5 DDA1 DDAH2 DDB1 DDOST DDX1 DDX17 DDX18 DDX19A DDX21 DDX23 DDX27 DDX39B DDX3X DDX41 DDX42 DDX46 DDX47 DDX5 DDX50 DDX6 DECR1 DEK DENND2B DENR DERL1 DFFA DHCR7 DHFR DHRS2 DHX15 DHX30 DHX40 DHX9 DIAPH1 DIDO1 DIMT1 DIS3 DKC1 DLAT DLD DLG1 DLG5 DLGAP5 DLST DMBT1 DMD DMTN DNAH7 DNAJA1 DNAJA2 DNAJA3 DNAJA4 DNAJB1 DNAJB11 DNAJB2 DNAJB4 DNAJB5 DNAJB6 DNAJC10 DNAJC13 DNAJC19 DNAJC2 DNAJC21 DNAJC7 DNAJC8 DNAJC9 DNM1 DNM1L DNM2 DNMT1 DPF2 DPM1 DPP3 DPYSL2 DPYSL3 DR1 DRC2 DRG1 DRG2 DSC1 DSC3 DSG1 DSG2 DSP DST DSTN DTX3L DTYMK DUSP12 DUSP3 DUT DYNC1H1 DYNC1I2 DYNC1LI1 DYNC1LI2 DYNLL1 DYNLRB1 EBNA1BP2 ECH1 ECHS1 ECI2 ECM1 ECPAS ECT2L EDC4 EDF1 EDIL3 EEF1A1 EEF1A2 EEF1B2 EEF1D EEF1E1 EEF1G EEF2 EFCAB5 EFHD2 EFTUD2 EHBP1L1 EHD1 EHD4 EIF1 EIF1AX EIF2A EIF2AK2 EIF2B2 EIF2B3 EIF2B5 EIF2D EIF2S1 EIF2S2 EIF2S3 EIF3A EIF3B EIF3C EIF3D EIF3E EIF3F EIF3G EIF3H EIF3I EIF3J EIF3K EIF3L EIF3M EIF4A1 EIF4A3 EIF4B EIF4E EIF4G1 EIF4G2 EIF4H EIF5 EIF5A EIF5B EIF6 ELAC2 ELAVL1 ELOB ELOC ELP1 ELP5 EMC2 EMD EMG1 EML4 ENAH ENO1 ENOPH1 EPB41L2 EPB41L3 EPHA2 EPRS1 EPS15 EPS15L1 ERAL1 ERBIN ERC1 ERH ERLIN1 ERLIN2 ERO1A ERP29 ERP44 ESYT1 ETF1 ETFA ETHE1 EWSR1 EXOC4 EXOC6B EXOC7 EXOSC10 EXOSC3 EXOSC4 EXOSC9 EZHIP EZR F13A1 FAAP24 FABP5 FAF2 FAHD2A FAM120A FAM50A FAM91A1 FANCM FARSA FARSB FASN FASTKD2 FAU FBL FBLL1 FBXO2 FBXO30 FDPS FDXR FEN1 FERMT2 FH FHL2 FIP1L1 FKBP10 FKBP1A FKBP3 FKBP4 FKBP6 FKBP8 FLG2 FLII FLNA FLNB FLNC FLOT1 FLOT2 FMR1 FN1 FOXK1 FRG1 FSCN1 FTH1 FTSJ3 FUBP1 FUBP3 FUS FXR1 FXR2 G3BP1 G3BP2 G6PD GADD45GIP1 GALK1 GALNT2 GANAB GAPDH GART GAS2L3 GATAD2A GATAD2B GATD1 GBE1 GBF1 GCC2 GCN1 GDI1 GDI2 GDPD3 GEMIN5 GEMIN7 GET3 GET4 GFPT1 GFUS GGCT GGCX GGH GIGYF2 GINS2 GIT1 GLIPR2 GLMN GLO1 GLOD4 GLRX3 GLS GMFB GMPS GNA13 GNAI2 GNAI3 GNAS GNB1 GNB2 GNG12 GNL1 GNL3 GOLGA2 GOLGA3 GOLGA4 GOLGB1 GOLPH3 GON4L GORASP2 GOT1 GOT2 GPC1 GPD2 GPHN GPKOW GPS1 GRPEL1 GRPEL2 GRSF1 GRWD1 GSPT1 GSTK1 GSTO1 GTF2E1 GTF2E2 GTF2F1 GTF2F2 GTF2H1 GTF2H2C GYG1 GYS1 H1-0 H1-1 H1-10 H1-2 H1-4 H2AC14 H2BC13 H2BC21 H3C15 H4C1 HADHA HADHB HARS1 HAT1 HAX1 HBS1L HCFC1 HDAC1 HDAC2 HDGF HDGFL2 HDLBP HEBP1 HERC2 HGH1 HGS HIGD1A HIP1R HK1 HLA-B HMGA1 HMGB1 HMGB2 HMGCS1 HMMR HNRNPA0 HNRNPA1 HNRNPA2B1 HNRNPA3 HNRNPAB HNRNPC HNRNPD HNRNPDL HNRNPF HNRNPH1 HNRNPH2 HNRNPH3 HNRNPK HNRNPL HNRNPM HNRNPR HNRNPU HNRNPUL1 HNRNPUL2 HOOK3 HP1BP3 HPSE HS1BP3 HSD17B10 HSD17B12 HSF1 HSP90AA1 HSP90AB1 HSP90B1 HSPA14 HSPA1A HSPA4 HSPA5 HSPA6 HSPA8 HSPA9 HSPB1 HSPD1 HSPE1 HSPH1 HTATSF1 HUWE1 HYOU1 IARS1 IDH1 IDH3A IDH3B IFI16 IGBP1 IGF2BP2 IGF2BP3 IGF2R IK IKBIP IL18 IL36G IL37 ILF2 ILF3 ILK IMMT IMPDH1 IMPDH2 IMPG2 INF2 INPP1 IPO4 IPO5 IPO7 IPO9 IQGAP1 IQGAP3 IREB2 IRF2BP1 IRF2BP2 IRF2BPL IRGQ IST1 ITGAV ITGB1 ITGB6 ITPA ITPR3 ITPRID2 IWS1 JMJD6 JUP KANK1 KARS1 KATNA1 KATNAL2 KCTD12 KCTD13 KCTD14 KCTD20 KDM1A KHDRBS1 KHDRBS3 KHSRP KIAA1210 KIAA1217 KIAA1671 KIF11 KIF13B KIF15 KIF23 KIF2A KIF2C KIF3A KIF3B KIF4A KIF5B KIFC1 KLC1 KLC2 KLHL17 KPNA1 KPNA2 KPNA3 KPNA6 KPNB1 KPRP KRT18 KTN1 LAMB3 LAMC1 LAMC2 LAMP1 LAMP2 LAMTOR1 LAMTOR3 LARP1 LARP4 LARP7 LARS1 LAS1L LASP1 LAT2 LBR LCA5L LCN2 LCP1 LDAF1 LDHA LDHB LEMD2 LEO1 LGALS1 LGALS3BP LGALS7 LGALS8 LGMN LIG3 LIMA1 LIMD2 LIMS1 LIN7C LLGL1 LMCD1 LMNA LMNB1 LMNB2 LMO7 LONP1 LPP LRP1 LRPAP1 LRPPRC LRRC40 LRRC47 LRRC59 LRRFIP1 LRRFIP2 LRWD1 LSG1 LSM12 LSM14A LSM14B LSM3 LSM5 LTA4H LUC7L2 LUC7L3 LUZP1 LYN LZTFL1 MACF1 MAD1L1 MAFF MAGEA1 MAGEA4 MAGEB2 MAGEC1 MAGED1 MAGED2 MAGOHB MANF MAP1A MAP1B MAP1S MAP3K20 MAP4 MAP7D1 MAPK1 MAPK1IP1L MAPRE1 MARCKSL1 MASTL MATR3 MBD3 MBD5 MBNL1 MBOAT7 MCCC1 MCCC2 MCM2 MCM3 MCM4 MCM5 MCM6 MCM7 MCRIP1 MDH1 MDH2 ME2 MED15 MED22 MESD METAP2 METTL3 MIB1 MICAL2 MIF MISP MLF2 MLH1 MNT MOB1A MOGS MOV10 MPHOSPH10 MPRIP MRC2 MRE11 MRGBP MRPL11 MRPL12 MRPL13 MRPL14 MRPL15 MRPL18 MRPL19 MRPL20 MRPL23 MRPL24 MRPL28 MRPL3 MRPL37 MRPL38 MRPL4 MRPL40 MRPL41 MRPL43 MRPL44 MRPL45 MRPL46 MRPL48 MRPL49 MRPL53 MRPL54 MRPS10 MRPS18B MRPS2 MRPS22 MRPS23 MRPS26 MRPS27 MRPS31 MRPS34 MRPS35 MRPS7 MRTO4 MSH2 MSH6 MSI2 MSN MT-CO2 MTA2 MTDH MTHFD1 MTHFD1L MTHFD2 MTPN MTREX MVP MYBBP1A MYEF2 MYH10 MYH14 MYL12A MYL3 MYL4 MYL6 MYL9 MYO18A MYO1B MYO1C MYO1E MYO5B MYO6 NAA10 NAA16 NAA25 NAA40 NACA NAF1 NAP1L1 NAP1L4 NAPA NAPG NARS1 NASP NAXE NCAPD2 NCAPG NCAPH NCK2 NCKAP1 NCOR2 NCSTN NDC80 NDN NDRG1 NDUFA5 NDUFA9 NDUFB10 NDUFB9 NDUFS1 NDUFS2 NDUFS3 NDUFV2 NEDD4L NEFL NEGR1 NEK1 NELFA NELFE NENF NES NEURL4 NEXN NF2 NFKB2 NFYA NHERF1 NHLRC2 NHP2 NIBAN2 NIFK NIPSNAP1 NME1 NME2 NME3 NME7 NMT1 NNMT NNT NOB1 NOL11 NOLC1 NOMO1 NONO NOP16 NOP2 NOP58 NOP9 NOSIP NPAT NPEPPS NPLOC4 NPM1 NPM3 NQO1 NRAS NSDHL NSF NSFL1C NSUN2 NT5DC2 NTPCR NUCLEOLIN NUDC NUDT1 NUDT21 NUDT5 NUFIP2 NUP107 NUP133 NUP153 NUP155 NUP214 NUP35 NUP43 NUP50 NUP54 NUP58 NUP62 NUP93 NUP98 NUSAP1 NUTF2 NXF1 NXN OAT OBI1 OCIAD1 OGA OGDH OGT OLA1 OPA1 OPTN OS9 OSBP OSTC OTUB1 OTUD6B OXSR1 P3H1 P4HA1 P4HB PA2G4 PABPC1 PABPC4 PABPN1 PACSIN2 PACSIN3 PAF1 PAFAH1B2 PAFAH1B3 PAGE2B PAICS PAIP1 PAK1 PAK2 PALLD PALM PALM2AKAP2 PAPSS2 PARD3 PARK7 PARP1 PARP14 PARP4 PARVA PAWR PBDC1 PBK PCBP1 PCBP2 PCBP3 PCK2 PCLAF PCM1 PCMT1 PCNA PCNP PDAP1 PDCD5 PDCD6IP PDCL3 PDHA1 PDHB PDHX PDIA3 PDIA4 PDIA6 PDLIM2 PDLIM4 PDLIM5 PDLIM7 PDRG1 PDZD11 PEA15 PEBP1 PELO PELP1 PEPD PFAS PFDN2 PFDN5 PFDN6 PFN1 PFN2 PGAM1 PGAM5 PGD PGK1 PGM5 PGRMC1 PHAX PHB1 PHB2 PHF6 PHGDH PHLDB1 PHLDB2 PICALM PIGK PIH1D1 PIP PIP4P1 PITPNB PKM PKP1 PLAA PLCG1 PLEC PLEKHA5 PLEKHG3 PLIN2 PLIN3 PLOD1 PLOD2 PLOD3 PLRG1 PLXNB2 PML PNN PNPT1 POF1B POLD1 POLD3 POLDIP2 POLDIP3 POLE3 POLR1C POLR1F POLR1G POLR2A POLR2C POLR2D POLR2E POLR2L POP1 POR PPA1 PPFIBP1 PPIA PPIB PPID PPIH PPIL1 PPIL3 PPM1D PPM1G PPME1 PPP1CA PPP1CB PPP1CC PPP1R11 PPP1R12A PPP1R12C PPP1R13L PPP1R18 PPP1R7 PPP1R9B PPP2CA PPP2R1A PPP2R2A PPP2R5D PPP4C PPP6R3 PPT1 PQBP1 PRC1 PRCC PRCP PRDX1 PRDX2 PRDX3 PRDX5 PRDX6 PREP PRIM1 PRIMPOL PRKAB1 PRKAG1 PRKAR1A PRKAR2A PRKCA PRKCI PRKCSH PRKDC PRKRA PRMT1 PRMT5 PRNP PROX1 PRPF19 PRPF3 PRPF31 PRPF4 PRPF40A PRPF40B PRPF8 PRPSAP1 PRRC1 PRRC2A PRRC2B PRRC2C PSAP PSAT1 PSD PSIP1 PSMA1 PSMA2 PSMA3 PSMA4 PSMA5 PSMA6 PSMA7 PSMB1 PSMB2 PSMB3 PSMB5 PSMC1 PSMC2 PSMC3 PSMC4 PSMC5 PSMC6 PSMD1 PSMD11 PSMD12 PSMD13 PSMD14 PSMD2 PSMD3 PSMD4 PSMD5 PSMD6 PSMD8 PSMD9 PSME1 PSME3 PSME3IP1 PSMF1 PSMG1 PSPC1 PSPH PTBP1 PTBP2 PTCD3 PTGES3 PTMA PTPA PTPN1 PTPN23 PTRH2 PUF60 PUM1 PURA PURB PUS1 PXDN PXN PYCR1 PYCR3 PYGB PYGL PYM1 QKI RAB11B RAB13 RAB1B RAB34 RAB5C RAB7A RAC1 RACGAP1 RACK1 RAD21 RAD23B RAD50 RAD52 RAE1 RAI14 RALY RAN RANBP1 RANBP2 RANBP3 RANBP9 RANGAP1 RAP1GDS1 RAP2B RAPH1 RARS1 RASA1 RAVER1 RBBP4 RBBP7 RBM10 RBM12 RBM14 RBM17 RBM25 RBM27 RBM28 RBM3 RBM39 RBM4 RBM8A RBMS1 RBMS2 RBMX RBP1 RBX1 RCC2 RCN1 RCN2 RCN3 RCOR1 RDH11 RDX RECQL RELA REPS1 RFC1 RFC2 RFC3 RFC4 RFC5 RFTN1 RGPD3 RHOC RIMOC1 RMI1 RMI2 RNF111 RNF2 RNF20 RNF40 RNH1 RNMT RNPS1 RO60 ROCK2 RPA1 RPA2 RPA3 RPAP3 RPIA RPL10 RPL10A RPL11 RPL12 RPL13 RPL13A RPL14 RPL15 RPL17 RPL18 RPL18A RPL19 RPL21 RPL22 RPL23 RPL23A RPL24 RPL26 RPL27 RPL27A RPL28 RPL29 RPL3 RPL30 RPL31 RPL32 RPL34 RPL35 RPL35A RPL36 RPL36AL RPL37A RPL38 RPL4 RPL5 RPL6 RPL7 RPL7A RPL8 RPL9 RPLP0 RPLP1 RPLP2 RPN1 RPN2 RPP30 RPRD1B RPS10 RPS11 RPS12 RPS13 RPS14 RPS15 RPS15A RPS16 RPS17 RPS18 RPS19 RPS19BP1 RPS2 RPS20 RPS21 RPS23 RPS24 RPS25 RPS26 RPS27 RPS27A RPS27L RPS28 RPS29 RPS3 RPS3A RPS4X RPS5 RPS6 RPS7 RPS8 RPS9 RPSA RRAS2 RRBP1 RRM2 RRP12 RRP15 RRS1 RSL1D1 RSU1 RTCB RTF1 RTF2 RTN4 RTRAF RUFY1 RUNX1 RUVBL1 RUVBL2 S100A10 S100A11 S100A13 S100A16 S100A2 S100A7 S100A8 S100A9 SAFB SAFB2 SAP30 SAP30BP SARNP SART1 SART3 SASS6 SBSN SCFD1 SCPEP1 SCRIB SCYL1 SDCBP SDF2L1 SDF4 SDHB SDR9C7 SEC11A SEC13 SEC16A SEC22B SEC23A SEC23B SEC23IP SEC24C SEC31A SEC61A1 SEC61B SEMA7A SERBP1 SERPINB12 SERPINB3 SERPINB4 SERPINB6 SERPINH1 SET SETD3 SF1 SF3A1 SF3A3 SF3B1 SF3B2 SF3B3 SF3B4 SF3B6 SFN SFPQ SFXN1 SFXN3 SGO2 SGPL1 SGTA SH3GL1 SH3GLB1 SH3KBP1 SH3PXD2B SHARPIN SHC1 SHCBP1 SHMT2 SIPA1 SIPA1L1 SKA3 SKIC3 SKIC8 SKP1 SLAIN2 SLC16A1 SLC1A4 SLC1A5 SLC25A1 SLC25A11 SLC25A13 SLC25A3 SLC25A4 SLC25A5 SLC25A6 SLC2A1 SLC2A3 SLC3A2 SLC4A1AP SLC7A5 SLIRP SLU7 SLX9 SMAD2 SMARCA2 SMARCB1 SMARCC1 SMARCC2 SMARCE1 SMC1A SMC2 SMC3 SMC4 SMCHD1 SMG8 SMG9 SMN1 SMNDC1 SMTN SMU1 SNAP23 SND1 SNRNP200 SNRNP40 SNRNP70 SNRPA SNRPA1 SNRPC SNRPD1 SNRPD2 SNRPD3 SNRPE SNRPF SNRPN SNTB2 SNU13 SNW1 SNX1 SNX18 SNX2 SNX3 SNX5 SNX6 SNX8 SON SORT1 SPAG9 SPATS2 SPATS2L SPC24 SPC25 SPCS2 SPCS3 SPDL1 SPECC1 SPTAN1 SPTBN1 SPTLC1 SQSTM1 SREK1 SRM SRP14 SRP19 SRP68 SRP72 SRP9 SRPK1 SRPRA SRPRB SRRM1 SRRM2 SRRT SRSF1 SRSF11 SRSF2 SRSF3 SRSF4 SRSF5 SRSF6 SRSF7 SRSF9 SS18L2 SSB SSBP1 SSH3 SSR1 SSR3 SSR4 SSRP1 STAM STAM2 STAT1 STAU1 STAU2 STEEP1 STIM1 STIP1 STK26 STK3 STMN1 STMN2 STOML2 STRAP STRN STRN4 STT3B STUB1 STX5 STXBP2 SUB1 SUCLG2 SUDS3 SUFU SUGT1 SULT1A1 SUMF2 SUPT16H SUPT6H SUPV3L1 SVIL SYCP1 SYMPK SYNCRIP SYNE1 SYNPO SYPL1 TAB1 TAB2 TACC3 TACO1 TAF10 TAF15 TAF4 TAF7 TAF9B TAGLN TAGLN2 TALDO1 TARDBP TARS1 TAX1BP1 TAX1BP3 TBC1D4 TBCB TBCE TBL1XR1 TCEA1 TCERG1 TCHH TCIRG1 TCOF1 TCP1 TECR TEKT2 TERF2 TFAM TFG TFRC TGFB1I1 TGIF2LX TGM1 TGM2 TGM3 TGM5 THOC2 THRAP3 THY1 TIAL1 TIGAR TIMM13 TIMM44 TIMM50 TJAP1 TJP1 TJP2 TK1 TKT TLN1 TM9SF3 TM9SF4 TMED1 TMED10 TMED9 TMEM109 TMEM201 TMEM214 TMEM263 TMEM33 TMF1 TMOD1 TMOD3 TMPO TMX1 TMX2 TMX3 TNFAIP1 TNPO1 TOLLIP TOM1 TOMM22 TOMM34 TOMM40 TOMM70 TOP1 TOP2A TOR1AIP1 TOX TP53BP1 TPI1 TPM1 TPM2 TPM3 TPM4 TPP2 TPR TPRN TPT1 TPX2 TRA2A TRA2B TRAF2 TRAP1 TRAPPC2L TRAPPC3 TRIM16 TRIM21 TRIM23 TRIM25 TRIM27 TRIM28 TRIO TRIOBP TRIP10 TRIP12 TRIP13 TRMT10C TRMT112 TRMT61A TSG101 TSLIG3A TSLIG3B TSPAN10 TSPYL5 TUBA1C TUBA3C TUBA4A TUBB TUBB2A TUBB2B TUBB3 TUBB4B TUBB6 TUBGCP3 TUFM TUFT1 TWF1 TWF2 TWNK TXLNA TXNDC12 TXNDC17 TXNDC5 TXNDC9 TXNL1 TXNRD1 TYMS U2AF1 U2AF2 UACA UBA1 UBA6 UBAP2 UBAP2L UBASH3B UBE2C UBE2G1 UBE2I UBE2K UBE2N UBE2O UBE2Q2 UBE2R2 UBE2S UBE2T UBE2V1 UBE2Z UBE4A UBL4A UBL7 UBTF UBXN2A UBXN7 UFD1 UFM1 UGDH UGGT1 UGP2 UHRF1 ULBP2 UMPS UNC13D UNC45A UPF1 UPF3B UQCRC1 UQCRC2 URI1 USO1 USP10 USP11 USP14 USP15 USP39 USP47 USP5 USP7 USP9Y UTP14A UTP15 VAPA VAPB VARS1 VASP VAT1 VBP1 VCL VCP VDAC1 VDAC2 VIM VMA21 VPS18 VPS26A VPS28 VPS35 VPS37B VPS37C VPS4B VRK2 VTA1 WAC WASF2 WASHC2C WASHC4 WASHC5 WBP11 WDR1 WDR11 WDR12 WDR47 WDR5 WDR6 WDR74 WDR77 WNK1 WRN WTAP XIRP1 XPNPEP1 XPO1 XPO5 XPOT XRCC1 XRCC5 XRCC6 XRN2 YARS1 YBX1 YBX3 YES1 YLPM1 YRDC YTHDF1 YTHDF2 YTHDF3 YWHAB YWHAE YWHAG YWHAH YWHAQ YWHAZ ZBTB2 ZBTB25 ZBTB4 ZC3H11A ZC3H14 ZC3H15 ZC3H18 ZC3HAV1 ZCCHC8 ZFHX3 ZMPSTE24 ZNF185 ZNF207 ZNF281 ZNF318 ZNF326 ZNF638 ZNF639 ZNG1A ZNRD2 ZRANB2 ZW10 ZWILCH ZYX
